Source: Rummagene, which extracts columns of genes from supplementary tables. Genes are given as human symbols even where the study used another organism, and not in the table's order.

Genes (50): ADARB2, CCDC85A, CDH20, CHRDL1, CHST9, COL4A2, CPNE8, CRTAC1, DCC, EPHA3, EYA4, HCRTR2, HRH1, HS3ST5, HTR7, ITGA8, KCNIP1, KCNT2, LRP2, LTBP1, LYPD6, MGAT4C, NKAIN3, NOS1, NRP2, OPRM1, PARD3B, PCBP3, PCDH17, PCDH19, PCDH7, PLPPR1, PLS3, PREX2, SEMA6D, SLC27A6, SLCO5A1, SORCS3, SPATS2L, ST6GAL2, ST8SIA5, SULF1, SYNDIG1, TACR1, TMEM65, TNR, TRPC5, TRPM3, UST, VSNL1
Column: 41421_2022_506_MOESM7_ESM.xlsx-Weighted_genes-Unnamed_28
Caption: similar cellular expression patterns in similar cell types were identified across species (Supplementary Fig. **S6**)  Supplementary Table S6

Genes (50): ARL4C, ARNT2, ASAP1, BACH1, CDH4, CTNNA3, DOCK10, DSCAML1, ELAVL2, ESRRG, FAM110B, FAM135B, FARP1, FMN1, GAD1, GARNL3, GNAS, GRIK1, KCNJ3, KCTD16, KHDRBS2, LRFN5, LRP1B, LRRTM3, LRRTM4, NEGR1, NR6A1, NRG3, NTM, OPCML, OSBPL3, PACRG, PDE3B, RAB3C, RBMS3, RCAN2, SCN1A, SHISA6, SMARCA2, SPAG16, SRRM4, ST8SIA5, SYN3, TCF4, TIAM1, TMEM108, UBASH3B, UNC5D, UTRN, XKR4
Column: 41421_2022_506_MOESM7_ESM.xlsx-Weighted_genes-Unnamed_29
Caption: similar cellular expression patterns in similar cell types were identified across species (Supplementary Fig. **S6**)  Supplementary Table S6

Genes (50): ASAP1, BTBD9, CACNB2, CDH4, CEP112, CHN1, CNTN3, CNTNAP2, DPP10, DPP6, EPB41L2, FRMD5, GALNTL6, GNG7, GPC5, GPC6, GRM5, HS6ST3, KCNIP4, KHDRBS2, L3MBTL4, LIMCH1, LRP1B, LRRC4C, LRRTM4, MMP16, NKAIN2, NRG1, NRG3, NTRK3, PARD3B, PCDH7, PCDH9, PDE4D, PLCL1, PRKAG2, PRKG1, RBFOX1, SGK1, SLC35F3, SLC8A1, SMARCA2, SPAG16, SPOCK3, ST6GALNAC5, SUSD4, SYN3, TENM3, TNIK, ZFPM2
Column: 41421_2022_506_MOESM7_ESM.xlsx-Weighted_genes-Unnamed_30
Caption: similar cellular expression patterns in similar cell types were identified across species (Supplementary Fig. **S6**)  Supplementary Table S6

Genes (50): ADGRL2, ATP2B1, BMPER, CACNA2D3, CALN1, CAMK4, CARMIL1, CCDC85A, CELF2, CHRM3, CNKSR2, DAB1, DAPK1, DLG1, EDIL3, EPHA5, EXT1, FARP1, FIGN, FOCAD, GABRG3, GALNTL6, GDA, GNAL, GPR149, KCNH7, L3MBTL4, LINGO2, MSI2, MTUS2, NCAM2, NECAB1, NEGR1, NPAS2, NR6A1, PAM, PBX1, PDE10A, PLPP4, PLXNA4, PRKD1, PTPRR, ROBO2, RUNX1T1, SLC35F1, SORCS1, SOX5, TMEFF2, TRHDE, VWC2L
Column: 41421_2022_506_MOESM7_ESM.xlsx-Weighted_genes-Unnamed_31
Caption: similar cellular expression patterns in similar cell types were identified across species (Supplementary Fig. **S6**)  Supplementary Table S6

Genes (50): ABTB3, ADGRL2, AGAP1, BTBD9, CAMK4, CCNH, CDH10, CDH12, CDH9, CHN1, CNKSR2, CTNNA3, DMD, DOCK4, DOK6, DTNA, ENOX1, FCHSD2, FMNL2, FRMD3, GAB2, GALNT13, GALNTL6, HECW1, INPP4B, KCNIP4, KCNQ5, KHDRBS2, LRFN5, LRRC4C, LRRTM4, MEF2C, MPDZ, NELL2, NKAIN2, NKAIN3, NTM, PACRG, PDE4B, PRICKLE2, RAB3C, RASSF8, ROBO1, RORA, SLC35F3, SPOCK3, TCF12, TCF4, TENM1, TENM3
Column: 41421_2022_506_MOESM7_ESM.xlsx-Weighted_genes-Unnamed_32
Caption: similar cellular expression patterns in similar cell types were identified across species (Supplementary Fig. **S6**)  Supplementary Table S6

Genes (50): BICC1, CARMIL1, CDH11, CDH2, COBL, CRIM1, DAPK1, DGKH, DLG1, EML5, EML6, EPB41L3, EPHB1, FAM110B, FRMD3, FRMD5, GABBR2, GABRA2, HS6ST2, HS6ST3, ITGA9, KCTD1, LRFN5, MAN2A1, MCTP1, NELL2, NETO2, NIN, NOS1AP, NPAS2, OSBPL6, PID1, PLD5, PLXNA4, PRKAG2, PRKCA, PTPRK, RCAN2, ROBO2, SH3GL2, SLC24A2, SMARCA2, SNCA, TACR1, TENM3, TNR, TRPM3, UPP2, VAV3, ZDHHC14
Column: 41421_2022_506_MOESM7_ESM.xlsx-Weighted_genes-Unnamed_33
Caption: similar cellular expression patterns in similar cell types were identified across species (Supplementary Fig. **S6**)  Supplementary Table S6

Genes (50): ARL15, BTBD9, CDH4, CNTNAP2, CSMD1, DLGAP2, DOCK4, DPP10, DPP6, EPHA6, EXT1, FSTL5, GALNTL6, GARNL3, GRIP1, GRM5, HCN1, KCNH7, KCNIP4, KLF12, LARGE1, LHFPL3, LRFN5, LRP1B, LRRC4C, LRRTM4, MPDZ, NCAM2, NEDD4L, NEGR1, NKAIN2, NRG3, NTM, OPCML, PCDH9, PDE3B, PHACTR1, PLCG2, RAB3C, RALYL, RYR2, SLC8A1, SMARCA2, SNTG1, SPOCK3, SUSD4, SYN3, TENM3, TNIK, ZBTB20
Column: 41421_2022_506_MOESM7_ESM.xlsx-Weighted_genes-Unnamed_34
Caption: similar cellular expression patterns in similar cell types were identified across species (Supplementary Fig. **S6**)  Supplementary Table S6

Genes (50): ADCY2, ARL15, ATP11C, ATP2B1, BTBD9, CAMK1D, CDH12, CNTN5, DLG1, DOK5, EPHA6, EPHB1, FRMPD4, GALNT18, HCN1, HLF, IGSF11, ITGA9, KCNAB1, KCND2, KCNIP1, LRP1B, LRRC4C, MAGI3, MAML3, MAN2A1, MAPK4, MPDZ, NEDD4L, PDE4D, PDZD2, PLCG2, PRKCB, PTPRM, PTPRO, RBFOX3, RYR2, SETBP1, SGK1, SH3GL2, SLC24A3, SMARCA2, TCF12, TENM3, TENM4, TMEM232, TMEM65, VAT1L, WWOX, ZSWIM6
Column: 41421_2022_506_MOESM7_ESM.xlsx-Weighted_genes-Unnamed_35
Caption: similar cellular expression patterns in similar cell types were identified across species (Supplementary Fig. **S6**)  Supplementary Table S6

Genes (50): ARL15, ARNT2, ATRNL1, CACNB2, CAMK1D, CNTN5, CNTNAP2, DAB1, DLGAP2, DOCK4, DPH6, DPP10, DSCAML1, ENTREP2, FRMD5, FRMPD4, GABRG3, GRIP1, GRM5, GUCY1A2, HECW1, HS3ST4, KCND2, KCNIP4, KCTD8, KLHL32, LRP1B, LRRTM3, NKAIN2, OSBPL6, PCDH9, PLCB1, PLCG2, PRKD1, PRKG1, PTPN13, PTPRD, PTPRT, RASGRF2, RBFOX1, RPS6KA2, RUNX1T1, SGCZ, SH3RF3, SLC35F1, SLIT2, SPATS2L, TCF12, TENM3, ZBTB20
Column: 41421_2022_506_MOESM7_ESM.xlsx-Weighted_genes-Unnamed_36
Caption: similar cellular expression patterns in similar cell types were identified across species (Supplementary Fig. **S6**)  Supplementary Table S6

Genes (50): AK5, ASAP1, ASTN2, CDH13, CDK14, CHST11, CSMD1, DAB1, DAPK1, DGKI, DLGAP2, DOCK4, EML6, ENTREP2, EPB41L2, FARP1, FHIT, FRMPD4, GALNT17, GRIN2A, KLHL32, LARGE1, LHFPL3, LRP1B, MAST4, MSI2, MYRIP, NKAIN3, OPCML, PCSK2, PDE3B, PDE4D, PIP5K1B, PLCB1, RNF150, RPS6KA2, RUNX1T1, SCN1A, SLC35F3, SLC44A5, SLCO3A1, SMARCA2, SPAG16, SPOCK1, SRRM4, TENM2, TIAM1, TMEM232, VSNL1, WWOX
Column: 41421_2022_506_MOESM7_ESM.xlsx-Weighted_genes-Unnamed_37
Caption: similar cellular expression patterns in similar cell types were identified across species (Supplementary Fig. **S6**)  Supplementary Table S6

Genes (50): ANO4, ASAP1, BACH2, CHN1, CRIM1, CTNNA3, DOCK10, DPH6, DPP6, ELMO1, EPHB1, FAM135B, FARP1, FOCAD, FOXN3, FRMD3, GABBR2, GABRA1, GNAS, GRIP1, GRK3, HCN1, HS6ST3, KCNJ6, KIF26B, LIMCH1, LPP, NETO1, NYAP2, PCDH7, PDE10A, PLCB4, PPM1E, PRKAG2, PTPRE, PTPRM, QTMAN, RAB27B, RANBP17, SEZ6L, SNCA, SPARCL1, SUSD4, SYN3, TENM3, TMEM132B, TMEM232, UNC5D, UPP2, VSNL1
Column: 41421_2022_506_MOESM7_ESM.xlsx-Weighted_genes-Unnamed_38
Caption: similar cellular expression patterns in similar cell types were identified across species (Supplementary Fig. **S6**)  Supplementary Table S6

Genes (50): ATP2B1, BRINP1, CNTNAP2, CRIM1, CSMD2, CTNNA3, DGKG, DTNA, ENTREP2, EPHA5, EXT1, FLRT2, FRMD5, GABRA2, GALNT13, GALNT17, GRIA4, GRID2, GRK3, HCN1, KCND2, KCTD8, KIRREL3, LARGE1, LRFN5, LRRTM3, MAN2A1, MPDZ, MSI2, MTUS2, NEGR1, NR3C2, NYAP2, OXR1, PAM, PARP8, PCDH9, PDE1C, PDE4B, RBFOX1, RGS6, SETBP1, SHC3, SLC35F1, SLC35F3, SLCO3A1, TENM3, TMTC1, WWOX, XKR4
Column: 41421_2022_506_MOESM7_ESM.xlsx-Weighted_genes-Unnamed_39
Caption: similar cellular expression patterns in similar cell types were identified across species (Supplementary Fig. **S6**)  Supplementary Table S6

Genes (50): ANKFN1, ARHGAP26, BRINP2, CDHR3, CEP112, CHSY3, DAB1, DGKB, DGKI, DOCK4, DPH6, DPP10, EML6, EXT1, FAM110B, FCHSD2, FLRT2, GABRA2, GALNT18, GRM7, KCNIP1, KHDRBS2, LARGE1, LMO7, LRFN5, LRRTM3, MOB3B, NELL2, OXR1, PAM, PBX1, PCDH7, PRKCA, RBFOX3, RCAN2, RPS6KA2, RPS6KA5, SCN1A, SEMA6D, SGCD, SMARCA2, SNTG1, SORCS2, SPAG16, TENM1, TMEM132B, UNC5C, WWOX, XKR4, ZBTB20
Column: 41421_2022_506_MOESM7_ESM.xlsx-Weighted_genes-Unnamed_40
Caption: similar cellular expression patterns in similar cell types were identified across species (Supplementary Fig. **S6**)  Supplementary Table S6

Genes (50): ADAM23, ALCAM, ATP2B1, BRINP1, BRINP3, CDH11, CDH12, CHN1, CHST11, CPE, CYP7B1, DAPK1, DGKH, DIAPH2, EPB41, EPS8, GALNT18, GFRA1, GNG7, GPRIN3, GUCY1A1, ITPR1, KCNIP1, KCTD1, KCTD16, KLHL2, LMO7, MAPK4, MPDZ, NPAS3, NR3C2, PACRG, PARD3, PCSK2, PRR16, RASGRP1, RNF150, RPS6KA5, SEMA3A, SEMA5B, SEMA6D, SGCD, SLC4A4, SLC8A1, SPAG16, SPON1, TMTC1, TRHDE, TRPS1, VAT1L
Column: 41421_2022_506_MOESM7_ESM.xlsx-Weighted_genes-Unnamed_41
Caption: similar cellular expression patterns in similar cell types were identified across species (Supplementary Fig. **S6**)  Supplementary Table S6

Genes (50): ADGRL2, AGAP1, ANO4, ARHGAP26, ASIC2, ATP2B1, BACH2, CDH18, CEP112, DGKG, DTNA, EFNA5, ENTREP2, ESRRG, EXT1, FAM135B, FARP1, FHIT, FOCAD, FRMD5, GABRA2, GDA, GRK3, GRM7, HCN1, KCTD16, KCTD8, KHDRBS2, KLF12, LRFN5, MEF2C, NR3C2, NTRK3, PACRG, PRKCA, PTPRE, PTPRM, PTPRR, RAB27B, RFC3, SGCZ, SHC3, SPOCK1, STAT4, SYN3, TENM1, TMEM232, TRIM9, WWOX, XKR4
Column: 41421_2022_506_MOESM7_ESM.xlsx-Weighted_genes-Unnamed_42
Caption: similar cellular expression patterns in similar cell types were identified across species (Supplementary Fig. **S6**)  Supplementary Table S6

Genes (50): ABTB3, ARL15, ASIC2, CALN1, CDH10, CEP112, CHRM3, CHST11, CNTN4, DLGAP2, DOCK4, DSCAM, EML6, EPHA7, FMN1, FMNL2, FRMPD4, GABRB2, GRID2, HECW1, KCTD16, LINGO2, LRRTM4, MAGI3, MAN2A1, MYRIP, NCAM2, NTRK3, NYAP2, PARP8, PCSK2, PCSK5, PTPRO, QTMAN, RERG, ROBO1, ROBO2, RORA, SHC3, SLC24A3, SLC35F3, SLC44A5, SORCS3, SPOCK3, SRRM4, STARD13, TENM2, TMEM108, TMEM232, ZEB1
Column: 41421_2022_506_MOESM7_ESM.xlsx-Weighted_genes-Unnamed_43
Caption: similar cellular expression patterns in similar cell types were identified across species (Supplementary Fig. **S6**)  Supplementary Table S6

Genes (50): ADAM23, ARHGAP26, CDH12, CDH18, CDH9, CNTNAP2, CSMD1, DPP10, FOXN3, FRMPD4, GALNT18, GRID2, GRM5, KCNIP4, KHDRBS2, KIRREL3, LIN7A, LMO3, LRP1B, LRRC4C, LRRTM4, NKAIN2, NPAS2, NTM, OPCML, OXR1, PAM, PBX1, PDE4D, PHACTR1, PLCB1, PPM1E, PRKG1, PTPRM, PTPRO, RBFOX1, ROBO2, RORA, RYR2, SEMA3A, SFMBT2, SNTG1, SORBS2, TENM1, TENM3, TMEFF2, TRIM9, TRPC4, UNC5C, ZBTB20
Column: 41421_2022_506_MOESM7_ESM.xlsx-Weighted_genes-Unnamed_44
Caption: similar cellular expression patterns in similar cell types were identified across species (Supplementary Fig. **S6**)  Supplementary Table S6

Genes (50): ADGRL2, AK5, CAMK1D, CAMKMT, CDH18, CHN1, CHRM3, CNTN5, COL25A1, DGKI, DIAPH2, DPP10, DTNA, FHIT, FRMPD4, GABBR2, GALNTL6, GDA, GPR158, GRK3, GRM7, INPP4B, L3MBTL4, LHFPL3, LRFN5, NKAIN2, NPAS2, NPAS3, NR3C2, NRG3, PCDH15, PLCG2, PRKD1, PTPRM, PTPRR, PTPRT, RALYL, RYR2, SCN1A, SGCD, SHISA6, SPAG16, SPOCK3, ST6GALNAC3, TENM1, TMEFF2, TMEM132B, UPP2, USP25, WWOX
Column: 41421_2022_506_MOESM7_ESM.xlsx-Weighted_genes-Unnamed_45
Caption: similar cellular expression patterns in similar cell types were identified across species (Supplementary Fig. **S6**)  Supplementary Table S6

Genes (50): ADCY2, AGAP1, ASAP1, BACH2, BCL2, BTBD9, CACNA2D3, CAMK4, CDH2, CDH8, CNKSR2, CRIM1, DGKH, DOCK4, DPH6, ELMO1, ENOX1, EPB41L3, EXT1, FARP1, FMNL2, GPR158, HECW1, KCNAB1, KLHL32, LINGO2, MAPK4, MBNL2, MPDZ, NPAS2, PARD3, PDZD2, PIP5K1B, PPM1E, RALYL, RANBP17, RNF150, SDK2, SEMA6A, SETBP1, SGK1, SHC3, SPAG16, TENM1, TENM4, TMEFF2, TRIM9, VAT1L, ZEB1, ZSWIM6
Column: 41421_2022_506_MOESM7_ESM.xlsx-Weighted_genes-Unnamed_46
Caption: similar cellular expression patterns in similar cell types were identified across species (Supplementary Fig. **S6**)  Supplementary Table S6

Genes (50): ADAM23, CDH18, CDH7, CDK6, CHSY3, DGKH, EML6, EPB41L3, ESRRG, FAM135B, FLRT2, FSTL4, GALNT13, GDA, GNG7, GPR158, GRIP1, GRM8, GUCY1A2, HCN1, KCTD16, LMO3, MAML3, MCTP1, MMP16, MSI2, NCALD, NETO1, NPAS2, NRG1, PAM, PDE10A, PLCL1, PPARGC1A, PRKCB, PTPRE, PTPRO, PTPRT, RAB3C, RBMS1, SLC24A3, SLIT2, SNCA, SNCAIP, SORCS2, SYNPR, TRIM9, TRPS1, UNC13C, WIPF3
Column: 41421_2022_506_MOESM7_ESM.xlsx-Weighted_genes-Unnamed_47
Caption: similar cellular expression patterns in similar cell types were identified across species (Supplementary Fig. **S6**)  Supplementary Table S6

Genes (50): ADAMTSL3, ADGRL2, ATP2B1, ATRNL1, BTBD9, CNTN4, CNTNAP2, CSMD1, CTNNA3, DMD, DOCK4, DPP10, DTNA, ELMO1, ENOX1, ESRRG, FAM135B, FUT9, GAB2, GALNT17, GRIP1, KCNIP4, KCNQ5, KHDRBS2, KHDRBS3, KLHL32, MAGI3, MPDZ, MSI2, NAALADL2, NFIA, NKAIN3, NTRK3, PCDH7, PCDH9, PHACTR1, PPM1E, PTPRD, RBFOX1, SMARCA2, SOX5, SPARCL1, SRRM4, TCF12, TENM2, TENM4, TMEFF2, TRIM9, TRPC4, TRPS1
Column: 41421_2022_506_MOESM7_ESM.xlsx-Weighted_genes-Unnamed_48
Caption: similar cellular expression patterns in similar cell types were identified across species (Supplementary Fig. **S6**)  Supplementary Table S6

Genes (50): ALK, BRINP1, CAMK4, CAMKMT, CDH18, CELF2, CNTN4, CNTN5, CSMD1, DLG1, DLGAP2, ENTREP2, EPB41, EPB41L3, FHIT, FNDC3B, GALNT17, GULP1, HDAC9, HS6ST3, KCND2, KCNIP4, LDLRAD4, LHFPL3, LIMCH1, MSI2, MTUS2, NCALD, NELL2, NKAIN3, NTRK3, NYAP2, PAM, PLCG2, PTPRK, RASSF8, RPS6KA5, SFMBT2, SGCZ, SH3GL2, SORBS2, SRGAP1, ST6GAL2, TENM3, THRB, TNIK, TRIM9, UNC5C, ZDHHC14, ZEB1
Column: 41421_2022_506_MOESM7_ESM.xlsx-Weighted_genes-Unnamed_49
Caption: similar cellular expression patterns in similar cell types were identified across species (Supplementary Fig. **S6**)  Supplementary Table S6

Genes (50): ADAM23, AFF2, ANO4, ARHGEF28, ASIC2, ATP2B1, BRINP1, BRINP3, CACNB2, CARMIL1, CHL1, CHN1, CPE, CPNE4, DLG1, DPYD, DSCAM, DTNA, EDIL3, EML6, EPHA5, FARP1, FRAS1, GRID2, HS6ST3, HTR4, KCND2, KCNJ3, KCNT2, KIF26B, KLHL32, LINGO2, MBNL2, MMP16, NCAM2, NECTIN3, NRG1, NTM, PID1, PLXNA4, PTPRT, RAB27B, ROBO2, RYR3, SAMD5, SCN9A, SEMA5A, SUSD4, TMEFF2, VAT1L
Column: 41421_2022_506_MOESM7_ESM.xlsx-Weighted_genes-Unnamed_50
Caption: similar cellular expression patterns in similar cell types were identified across species (Supplementary Fig. **S6**)  Supplementary Table S6

Genes (50): ARHGAP18, ARNT2, ATRNL1, BACH2, CAMKMT, CDH2, CEP112, CHL1, CNKSR2, CSMD1, DTNA, ENOX1, ENTREP2, GABRA2, GRIP1, GRK3, HDAC9, KIF26B, L3MBTL4, LDLRAD4, LHFPL3, LRRC4C, LUZP2, MMP16, NETO1, NKAIN2, NPAS3, OXR1, PACRG, RAB27B, SCN1A, SCN9A, SETBP1, SH3GL2, SH3RF3, SLC44A5, SLC9A9, SMARCA2, SPOCK3, STARD13, TENM3, TNR, TRPC4, TRPS1, UNC5C, UNC5D, VSNL1, WWOX, XKR4, ZDHHC14
Column: 41421_2022_506_MOESM7_ESM.xlsx-Weighted_genes-Unnamed_51
Caption: similar cellular expression patterns in similar cell types were identified across species (Supplementary Fig. **S6**)  Supplementary Table S6

Genes (50): ANKFN1, ARHGAP18, CACNB2, CCNH, CDH8, CEP112, DOCK4, DPH6, DTNA, EML5, EML6, FARP1, FHIT, GABBR2, GALNT17, GARNL3, GPC6, GRM5, KCND2, KCTD8, KLHL32, LDLRAD4, LRP1B, MBNL2, NEDD4L, NRG1, NRG3, OLFM3, OPCML, OSBPL6, PACRG, PARD3B, PCDH15, PDE3B, PPM1E, PRKAG2, PRKG1, RPS6KA5, SCN1A, SLC6A1, SLCO3A1, SNTG1, SPOCK3, TOX, TRIM9, TRPS1, UNC5D, WWOX, ZBTB16, ZBTB20
Column: 41421_2022_506_MOESM7_ESM.xlsx-Weighted_genes-Unnamed_52
Caption: similar cellular expression patterns in similar cell types were identified across species (Supplementary Fig. **S6**)  Supplementary Table S6

Genes (50): ADGRL2, ATP2B1, ATRNL1, CALN1, CCDC85A, CCNH, CDH4, CELF2, CHL1, CNTN5, CNTNAP2, DAB1, DPP6, ESRRG, FAT3, FCHSD2, FMNL2, FOXN3, GABBR2, GALNTL6, GRIA4, GRM7, HDAC9, KCND2, KCNH7, KCNIP4, KCNJ6, LINGO2, LRFN5, LRRC4C, MAML2, MEF2C, MGAT4C, MOB3B, NCAM2, NEGR1, NRG3, PCDH15, PCDH9, PEX5L, RANBP17, ROBO1, SCN1A, SORBS2, SRGAP1, SUMF1, TENM4, TNR, UPP2, ZSWIM6
Column: 41421_2022_506_MOESM7_ESM.xlsx-Weighted_genes-Unnamed_53
Caption: similar cellular expression patterns in similar cell types were identified across species (Supplementary Fig. **S6**)  Supplementary Table S6

Genes (50): ADCY2, ARL15, BACH2, BTBD9, CDH4, CEP112, CNTN5, COL25A1, DIAPH2, DOCK4, DOK6, DSCAML1, EPHA7, FAM110B, FHIT, FLRT2, FOXN3, FUT9, GPR158, GRIK1, GRK3, HCN1, IGSF11, KCNT2, KCTD16, KLHL32, LARGE1, LRFN5, NELL2, NKAIN2, NR6A1, OXR1, PDE3B, PDZD2, PLCG2, PRKD1, QTMAN, RBFOX3, SCN1A, SH3GL2, SLC35F1, SLC35F4, SPAG16, TCF12, TENM4, TMEFF2, UNC5D, UPP2, WWOX, ZSWIM6
Column: 41421_2022_506_MOESM7_ESM.xlsx-Weighted_genes-Unnamed_54
Caption: similar cellular expression patterns in similar cell types were identified across species (Supplementary Fig. **S6**)  Supplementary Table S6

Genes (50): ABTB3, ADCY2, ADGRL2, AGAP1, ATP2B1, CACNA2D3, CNKSR2, DAB1, DGKI, DNER, DOK5, DPP10, ELAVL4, EML6, EPHA6, FAM110B, FMN1, FMNL2, FOCAD, FRMD5, GABBR2, GABRA1, GARNL3, GRID2, HECW1, KCNIP4, KIRREL3, LRRC4C, NCAM2, NPAS3, NRG3, OPCML, OSBPL6, PARD3B, PDE3B, PLCB4, PLD5, PRKD1, RAB27B, SH3RF3, SHC3, SLC35F4, SLC44A5, SLCO3A1, SUSD4, TENM3, THRB, TNR, TRIM9, WWOX
Column: 41421_2022_506_MOESM7_ESM.xlsx-Weighted_genes-Unnamed_55
Caption: similar cellular expression patterns in similar cell types were identified across species (Supplementary Fig. **S6**)  Supplementary Table S6

Genes (50): ADAM23, ANO4, ASAP1, ASXL3, ATP2B1, BTBD9, CALN1, CDK14, DTNA, EFNA5, ELMO1, EPB41L3, EPHB1, FAM110B, FAM135B, FCHSD2, FHOD3, FOCAD, FOXN3, FRMD3, GREB1L, GRK3, IGSF11, KCND2, KLHL2, L3MBTL4, LARGE1, LMO7, MTUS2, NECAB1, NIN, NTRK3, NYAP2, PACRG, PARD3, PLXNA4, PTK2B, PTPRO, RBFOX1, RERG, RNF150, RPS6KA2, SH3D19, SHISA9, SLCO3A1, TCF12, THRB, VSNL1, WWOX, ZSWIM6
Column: 41421_2022_506_MOESM7_ESM.xlsx-Weighted_genes-Unnamed_56
Caption: similar cellular expression patterns in similar cell types were identified across species (Supplementary Fig. **S6**)  Supplementary Table S6

Genes (50): ADAM23, ADGRV1, AK5, BACH2, CACNB2, CCNH, CNKSR2, CNTN3, CNTN4, CNTN5, DLGAP2, DOK6, DPP6, ENOX1, EXT1, FRMD5, GABRA2, GPC6, GRM7, HCN1, KCNIP4, KHDRBS2, KLHL2, KLHL32, LARGE1, LRFN5, LRP1B, LRRTM4, NIN, NPAS2, PCDH7, PCDH9, PDE4B, PLCG2, PLXDC2, PRKAG2, PRKCB, PRR16, PTPRO, RALYL, RPS6KA2, RYR3, SEZ6L, SHC3, SHISA9, SORCS1, SYNPR, TMTC1, TNIK, TRIM9
Column: 41421_2022_506_MOESM7_ESM.xlsx-Weighted_genes-Unnamed_57
Caption: similar cellular expression patterns in similar cell types were identified across species (Supplementary Fig. **S6**)  Supplementary Table S6

Genes (50): ADAM23, ADCY2, AGAP1, ARPP21, ASTN2, CDH20, CHST11, CHSY3, CRIM1, CSMD2, EPB41L3, FAM135B, FAT4, FHIT, FHOD3, FOXN3, FREM1, GALNT17, GRM7, GUCY1A2, HCN1, LDLRAD4, LHFPL3, LMO3, LRFN2, LUZP2, MAGI3, MEF2C, MGAT4C, MPDZ, PARP8, PBX1, PKNOX2, PLCG2, PRICKLE2, PTPRO, QTMAN, RBFOX3, RGS12, SETBP1, SLC6A1, SORCS3, SRRM4, ST8SIA5, SUSD4, TMEM132B, TNR, TSHZ1, USP25, VAT1L
Column: 41421_2022_506_MOESM7_ESM.xlsx-Weighted_genes-Unnamed_58
Caption: similar cellular expression patterns in similar cell types were identified across species (Supplementary Fig. **S6**)  Supplementary Table S6

Genes (50): ADAMTS19, BRINP2, CAMK1D, CAMK4, CCNH, CDH12, CDH9, CDHR3, CSMD2, DIAPH2, DLGAP2, DPH6, EPHA5, ESRRG, FHIT, FLRT2, FRMPD4, GPR158, KHDRBS2, MSI2, NCALD, NETO1, PARD3, PDE10A, PDE3B, PKNOX2, PLCG2, RALYL, RASGRP1, RBMS1, RNF150, SAMD5, SGCD, SHC3, SHISA9, SLC24A3, SNTG1, SPOCK1, SRGAP1, ST6GALNAC3, ST8SIA5, SYNPR, TCF12, TMEM232, TMTC1, TRIM9, TRPS1, UBASH3B, ZEB1, ZSWIM6
Column: 41421_2022_506_MOESM7_ESM.xlsx-Weighted_genes-Unnamed_59
Caption: similar cellular expression patterns in similar cell types were identified across species (Supplementary Fig. **S6**)  Supplementary Table S6

Genes (50): ADCY2, ADCY8, AGAP1, ALCAM, ANK1, ARNT2, ASXL3, CNTN5, CRB1, DGKH, DLC1, ELAVL2, ENOX1, EPHA6, FHOD3, FMN1, FOCAD, GABRA1, GABRB2, GABRG3, GAREM1, GNAS, GNG7, GPR158, GRIK1, HECW1, HTR2C, INPP4B, LRRC4C, MAST4, MEF2C, MSI2, NEGR1, PCDH19, PKNOX2, PLCG2, PPM1E, PRICKLE2, RBMS1, RUNX2, SEZ6L, SLC35F3, SLC6A1, SRRM4, STARD13, TMEM132B, TRIM9, UBASH3B, VWC2, ZDHHC14
Column: 41421_2022_506_MOESM7_ESM.xlsx-Weighted_genes-Unnamed_60
Caption: similar cellular expression patterns in similar cell types were identified across species (Supplementary Fig. **S6**)  Supplementary Table S6

Genes (50): ALK, ATP2B1, ATRNL1, CACNB2, CCNH, CELF2, CNTNAP2, CSMD1, CTNNA3, DOK6, DPP10, EFNA5, EML5, EPHA7, FHIT, FRMD5, GABBR2, GAD2, GALNT17, GRIP1, GRK3, KCNH7, KIRREL3, LARGE1, LRFN5, MPDZ, NEGR1, NKAIN2, NTM, OPCML, PDE4D, PLPPR1, PRR16, PTPRD, PTPRO, RAB3C, ROBO2, RORA, RYR2, SCN1A, SGCD, SHISA6, SLC35F4, SPAG16, SUMF1, SYN3, TCF12, TIAM1, TMEM232, XKR4
Column: 41421_2022_506_MOESM7_ESM.xlsx-Weighted_genes-Unnamed_61
Caption: similar cellular expression patterns in similar cell types were identified across species (Supplementary Fig. **S6**)  Supplementary Table S6

Genes (50): ADGRL2, ARL15, ARNT2, CDK14, CNTN5, CNTNAP2, CSMD2, DAB1, DAPK1, DLGAP2, DPP10, EXT1, FAM110B, FOXN3, FRMD5, FRMPD4, GAB2, GABRG3, GAD2, GRIA4, GRIP1, HDAC9, KCNH1, KCNH7, KCNIP4, KCTD8, LIMCH1, LINGO2, LRP1B, MTUS2, MYRIP, NHS, NKAIN3, NRG3, OSBPL6, PDZRN3, PLD5, PTPRD, RBFOX1, RORA, SDK1, SETBP1, SLC44A5, SLC6A1, SMARCA2, SRRM4, TENM2, THSD7A, TMEM108, UNC5C
Column: 41421_2022_506_MOESM7_ESM.xlsx-Weighted_genes-Unnamed_62
Caption: similar cellular expression patterns in similar cell types were identified across species (Supplementary Fig. **S6**)  Supplementary Table S6

Genes (50): ADAM23, ASTN2, CACNB2, CAMK4, CDH18, CNTN5, CTNNA3, DAB1, DSCAM, EML6, EXT1, FAT3, FCHSD2, FOCAD, FRAS1, FRMPD4, GALNT13, GALNTL6, GNAL, GRIN2A, GUCY1A1, INPP4B, KCNAB1, KCNIP4, KHDRBS2, LRFN5, LRP1B, LRRC4C, LRRTM3, MAML3, MEF2C, NEGR1, NELL2, PCDH9, PHACTR1, PKNOX2, PLCB1, PLCG2, PRR16, RAB3C, RBFOX3, SORBS2, SPOCK3, SUMF1, TENM2, TENM3, TMEM132B, TMTC1, ZBTB20, ZEB1
Column: 41421_2022_506_MOESM7_ESM.xlsx-Weighted_genes-Unnamed_63
Caption: similar cellular expression patterns in similar cell types were identified across species (Supplementary Fig. **S6**)  Supplementary Table S6

Genes (50): BACH1, BRINP2, BTBD9, CAMK4, CDH4, CDK14, CHL1, CHSY3, COL25A1, CRB1, CSMD2, DGKG, DGKI, DIAPH2, DSCAM, EPHA6, FCHSD2, FLRT2, FRMD5, GABRA1, GPR158, KCTD8, LIMCH1, LRRTM3, MAST4, MEF2C, MSI2, NEGR1, NOS1AP, NTM, NYAP2, PARP8, PDE10A, PLCG2, PPFIBP1, PRICKLE2, PTPRO, RAB3C, RAB3IP, RNF150, SH3GL2, SH3RF3, SHC3, SLC35F3, SLCO3A1, SRGAP1, SRRM4, TMEM65, ZEB1, ZSWIM6
Column: 41421_2022_506_MOESM7_ESM.xlsx-Weighted_genes-Unnamed_64
Caption: similar cellular expression patterns in similar cell types were identified across species (Supplementary Fig. **S6**)  Supplementary Table S6

Genes (50): AGAP1, AK5, ARHGAP26, ASTN2, CACNB2, CELF2, CNTN4, CNTNAP2, CSMD1, DAB1, DGKB, DPP10, EML6, ENTREP2, EPB41L3, EPHA7, ERBB4, GALNT13, GALNTL6, GRIA4, INPP4B, LIMCH1, LRP1B, LRRTM4, MGAT4C, NCAM2, NEGR1, NPAS2, NR3C2, OXR1, PACRG, PAM, PCDH9, PDE4D, PEX5L, PLCB1, RBFOX1, RNF150, ROBO1, RORA, SNTG1, SRRM4, TCF12, TENM3, TIAM1, TMEM132B, TRIM9, WWOX, XKR4, ZEB1
Column: 41421_2022_506_MOESM7_ESM.xlsx-Weighted_genes-Unnamed_65
Caption: similar cellular expression patterns in similar cell types were identified across species (Supplementary Fig. **S6**)  Supplementary Table S6

Genes (50): ADARB2, ADCY2, CACNA2D3, CDH18, CELF2, CSMD1, DOCK10, DPYD, ENOX1, EPHA6, ERBB4, FOXP2, FRMPD4, GABRG3, GALNTL6, GRM5, GRM7, HDAC9, KCNAB1, KCND2, KCNIP4, KIRREL3, L3MBTL4, LUZP2, MEIS2, NECAB1, NFIB, NRG1, OLFM3, PBX1, PBX3, PDE1A, PLCB1, PLXDC2, PRKG1, RAPGEF5, RBFOX1, RGS6, RYR2, SHISA9, SLC35F1, SLC35F4, SORBS2, SORCS3, TIAM1, TLL1, TOX, TSHZ1, UNC5D, VWC2L
Column: 41421_2022_506_MOESM7_ESM.xlsx-Weighted_genes-Unnamed_66
Caption: similar cellular expression patterns in similar cell types were identified across species (Supplementary Fig. **S6**)  Supplementary Table S6

Genes (50): ACTN2, ADAMTSL1, ADCY2, ANKFN1, ANKRD33B, ARHGAP6, BACH2, BRINP1, CALN1, CPE, DGKB, DGKG, DPP10, DSCAML1, GABRG1, GALNT17, GALNT18, GRM7, KCNIP4, KCNQ5, KCTD16, MTUS2, MYO16, NCKAP5, NELL1, NRP1, PAM, PDE1A, PLXNA4, PTK2B, RAPGEF5, RBFOX1, RGS6, RPS6KA2, SEMA5A, SGCZ, SHC3, SLC8A1, SORCS1, SOX5, SYNJ2, TENM1, THSD4, TIAM1, TRIM9, UBASH3B, UNC5D, VAT1L, ZFHX3, ZSWIM6
Column: 41421_2022_506_MOESM7_ESM.xlsx-Weighted_genes-Unnamed_67
Caption: similar cellular expression patterns in similar cell types were identified across species (Supplementary Fig. **S6**)  Supplementary Table S6

Genes (50): ANKRD33B, ANO3, ARHGAP6, CALCRL, CDH6, CDH7, CDK6, CNTN5, COL25A1, DCC, DCDC2C, DIAPH2, EPHA4, FHOD3, FLRT2, FNDC3B, FSTL5, GRIN2A, HCN1, HS3ST4, HS6ST3, HTR4, LDB2, MEIS2, NCALD, NECAB1, NELL1, NETO1, NKAIN3, NRG1, PDE1A, PENK, RARB, RGS6, RIT2, SEMA5A, SEZ6L, SHISA9, SLC24A4, SLC4A4, SORCS1, SORCS3, SPHKAP, STRIP2, SV2C, SYNPR, TRPM3, UNC5D, VSNL1, ZFHX4
Column: 41421_2022_506_MOESM7_ESM.xlsx-Weighted_genes-Unnamed_68
Caption: similar cellular expression patterns in similar cell types were identified across species (Supplementary Fig. **S6**)  Supplementary Table S6

Genes (50): ANO3, B3GLCT, CAMKMT, CCDC88C, CDK6, CHRM3, DACH1, DRD2, EDIL3, EGFR, ENTPD3, EPB41, FAM135B, FSTL4, GALNTL6, GNG7, GPC6, GPRIN3, GRIK3, GUCY1A1, GULP1, HS3ST4, HTR2C, IGSF11, INPP4B, KCNIP1, KCNK2, MEIS2, MPPED2, MTUS2, NDST3, NDST4, OLFM3, ONECUT2, PBX3, PDE4B, PENK, PLXNA4, PRKD1, PTPRM, RBM20, SLC24A3, SLC24A4, SORCS2, SORCS3, SRGAP1, TLE4, UNC5D, UTRN, ZFHX4
Column: 41421_2022_506_MOESM7_ESM.xlsx-Weighted_genes-Unnamed_69
Caption: similar cellular expression patterns in similar cell types were identified across species (Supplementary Fig. **S6**)  Supplementary Table S6

Genes (50): AFF2, ALK, ARHGEF28, BCL11A, CACNA2D3, CHRM2, DSCAM, ELAVL2, FARP1, GALNT18, GRIA4, GRIK4, GRIN2A, GRIN3A, KCTD8, KLF12, L3MBTL4, MPPED2, MYRIP, NELL1, NHS, NKAIN3, NOS1, NPY, NTM, NXPH1, NXPH2, PAM, PDE1A, PDZRN4, PLCH1, PRKG1, PTPRD, PTPRM, PTPRT, RIT2, ROBO1, SCN9A, SOX6, SPOCK1, SST, SYNDIG1, TACR1, TCF4, TENT5A, TLL2, TMEM132D, TOX, WIPF3, XYLT1
Column: 41421_2022_506_MOESM7_ESM.xlsx-Weighted_genes-Unnamed_70
Caption: similar cellular expression patterns in similar cell types were identified across species (Supplementary Fig. **S6**)  Supplementary Table S6

Genes (50): ADARB2, ARHGAP18, ARHGAP28, ASIC2, ATRNL1, CALB2, CDH10, CDH9, CHRM3, CNTN3, DGKB, DOCK10, EPHA7, ERBB4, FAT4, GRM7, HS6ST3, HTR2C, KCNC2, KCNJ3, KCNT2, KCTD8, KHDRBS2, KLF12, L3MBTL4, LINGO2, MTUS2, NETO2, NFIB, NPAS3, NRG3, PDE4B, PEX5L, PLD5, PLPPR1, PLS3, PROX1, PTPRE, RGS12, ROBO1, RYR3, SDK1, SORCS3, STARD13, SYNPR, TCF4, THRB, THSD7A, THSD7B, ZBTB16
Column: 41421_2022_506_MOESM7_ESM.xlsx-Weighted_genes-Unnamed_71
Caption: similar cellular expression patterns in similar cell types were identified across species (Supplementary Fig. **S6**)  Supplementary Table S6

Genes (50): ADARB2, ADRA1A, ALK, ARHGAP42, CACNA2D1, CCDC85A, CHRM3, CXCL14, DOCK10, EGFR, FRAS1, FREM1, FSTL5, GAD2, GALNTL6, GRIK1, GRM8, HS3ST5, IL1RAPL2, INPP4B, KCNIP1, KCNQ5, KCNT2, KCTD8, MGAT4C, MPPED1, MYO16, NCAM2, NFIB, NKAIN2, PCDH15, PCSK5, PDE4B, PLD5, PTPRM, PTPRT, RELN, ROBO1, ROBO2, SEMA6A, SGCZ, SHISA9, SLC44A5, SORCS3, SOX5, SPOCK3, THRB, TNR, TOX3, VWC2
Column: 41421_2022_506_MOESM7_ESM.xlsx-Weighted_genes-Unnamed_72
Caption: similar cellular expression patterns in similar cell types were identified across species (Supplementary Fig. **S6**)  Supplementary Table S6

Genes (50): ACTN2, ANKRD33B, ARAP2, ARHGAP10, ATP11C, BICC1, BRINP1, CCDC88C, CDH4, CDH7, CFAP54, CHST15, DOCK10, EPB41L2, EPB41L3, FAM135B, FSTL4, GUCY1A1, HTR4, KCNH1, KLHL2, MAML3, MOB3B, MOXD1, NAALADL2, NETO1, NFATC2, NTRK3, OLFM3, OTOF, PACRG, PBX3, PPARGC1A, PRKAG2, RASGRF2, RCAN2, RGS9, SGK1, SH3RF2, SLC35F3, SLC38A11, SLIT3, SMAD3, SNCAIP, STRIP2, SUSD4, SV2C, SYNJ2, TMTC1, TRPS1
Column: 41421_2022_506_MOESM7_ESM.xlsx-Weighted_genes-Unnamed_73
Caption: similar cellular expression patterns in similar cell types were identified across species (Supplementary Fig. **S6**)  Supplementary Table S6

Genes (50): ADAM12, ANO3, CAMKMT, CCDC88C, CDH12, CDHR3, CDK6, CNTN3, COL25A1, DCHS2, DIO2, DLC1, DOCK10, DSCAM, EBF1, EPB41, ERBB4, FOXO1, FOXP2, FRMD4B, GALNT18, GPC6, GPR149, GULP1, HS6ST3, KCTD8, LINGO2, MCTP2, MEIS2, MME, NPFFR2, NPNT, NRG1, NTM, PARD3B, PBX3, PDE1C, PLCL1, RASGRF2, RELN, RGS6, SH3RF2, SLC24A2, SLC35F4, SORCS1, STRIP2, TAC1, TLE4, UST, ZFHX3
Column: 41421_2022_506_MOESM7_ESM.xlsx-Weighted_genes-Unnamed_74
Caption: similar cellular expression patterns in similar cell types were identified across species (Supplementary Fig. **S6**)  Supplementary Table S6

Paper: PMC9929086 (part 9 of 11)
